Source: Rummagene, which extracts columns of genes from supplementary tables. Genes are given as human symbols even where the study used another organism, and not in the table's order.

Genes (5): RPS13, RPS15, RPS16, RPS17, RPS5
Column: ANIE-65-e1174732-s001.pdf-0-Pages

Genes (7): RPS19, RPS20, RPS21, RPS23, RPS24, RPS25, RPS26
Column: ANIE-65-e1174732-s001.pdf-1-S18

Paper: PMC13703810
